Paper: PMC6257857
Source: Rummagene, which extracts columns of genes from supplementary tables. Genes are given as human symbols even where the study used another organism, and not in the table's order.

Column: ijmm-43-01-0057.nxml--Gene; ijmm-43-01-0057.nxml--Gene_chr_locus
Caption: SLC44A4, TNXB, and PLCB2 were associated with circulating concentrations of total cholesterol or triglycerides (**Table XV**)  Relation of genes, chromosomal loci and SNPs associated with hyper-LDL-cholesterolemia in the present study to previously examined dyslipidemia-related phenotypesPTCH2MOB3CPCSK9TMOD4APOBCOL6A3COL6A5ADGRL3CXCL8MARCH1KIAA0319FAM65BSLC17A3ZSCAN26ZSCAN31UBDGABBR16p22.1TRIM40DHX16PPP1R186p21.3MDC1TUBBDPCR1CCHCR1LOC105375015PRRC2ALY6G6FLY6G6CMSH5VARSHSPA1BC6orf48NEU1SLC44A4SKIV2LTNXBMUC17GIT2HECTD4PLCB2VPS33BZNF77APOEAPOC1
Genes (42): TNXB, TUBB, VARS1, SKIC2, PPP1R18, MARCHF1, COL6A3, GIT2, HECTD4, COL6A5, MOB3C, CCHCR1, PLCB2, HSPA1B, ADGRL3, PCSK9, APOB, VPS33B, LY6G6F, SLC44A4, MDC1, APOC1, GABBR1, TRIM40, NEU1, MUC17, TMOD4, MSH5, MUCL3, SLC17A3, UBD, RIPOR2, CXCL8, PRRC2A, LY6G6C, APOE, DHX16, KIAA0319, ZSCAN31, ZNF77, PTCH2, ZSCAN26
